Paper: PMC7212295 (part 10 of 11)
Source: Rummagene, which extracts columns of genes from supplementary tables. Genes are given as human symbols even where the study used another organism, and not in the table's order.

Column: 9426204.f12.xlsx-C_Molecular_Function-Unnamed_22
Caption: Supplementary Table 3: sequences of primers used for RT-qPCR  Click here for additional data file
Genes (75): KLF10, RYK, PRKACB, AGO1, MET, SCAI, STAMBP, PSPH, PDK3, SMARCC1, EYA4, PIAS2, PPBP, IRAK3, SCN1A, ALKBH1, NEK1, RAB27A, ABCC9, MAP3K9, CSTF2, CFL2, RBL1, ACOX1, ZNF566, ACTN1, MFN2, CDC42BPB, PER3, ZNF148, LANCL2, MAPK1, NSF, MYOZ3, CIMAP3, BBS7, LRPPRC, CYSLTR2, GABPA, RHOH, SPOPL, TDG, TBC1D2B, EXOC3, BCL11B, PAFAH1B1, ERCC6, INSL5, CD177, HSPA2, EGFL6, USP45, RASA4, RAPGEF2, FBXW2, TRIM24, THAP1, ZNF84, BMPR1A, CLASP2, EOMES, ROS1, CTSO, TEAD2, CNKSR2, PRKCI, VEZF1, CPEB4, RREB1, UBE2R2, ADAM12, STIM2, NCOA2, EPHB4, ALX1

Column: 9426204.f12.xlsx-C_Molecular_Function-Unnamed_23
Caption: Supplementary Table 3: sequences of primers used for RT-qPCR  Click here for additional data file
Genes (69): POLR3F, UCHL3, DNAJC3, PDK3, RREB1, PPP1R12B, ZFP42, PRKACB, CLPX, PRLR, TIMP2, PIAS1, RABGAP1L, RHOH, FRZB, ZNF564, RAB27A, RAB6A, ZNF675, CAPN2, RUNX1, INHBA, HMGA2, SOS1, SOX11, VEZF1, TIRAP, SMARCC1, RAB27B, ROS1, JUNB, ZNF281, EPHB3, TFAP2A, TUBB, MAP3K7, TRIM22, EPHB4, ANO6, DUSP28, STXBP5L, CDH11, MYO18A, CXADR, AGTPBP1, H2BC9, CDC42BPA, MAP3K5, PDLIM5, MYH10, DYNLL2, RAPGEF2, SRSF1, EIF3F, TEAD1, DHX36, ITGA6, RNF128, ADAMTS3, ZNF277, TBC1D5, RC3H2, INSR, SIK1, ZNF207, GABPA, CPNE3, ORC6, DNM3

Column: 9426204.f12.xlsx-C_Molecular_Function-Unnamed_24
Caption: Supplementary Table 3: sequences of primers used for RT-qPCR  Click here for additional data file
Genes (67): PRMT2, DENR, RAPGEF2, SDIM1, ZNF564, OTUD1, MET, ZNF366, TMCO1, GDF5, RAB33B, FOXL1, CNR1, DARS2, NRIP1, DST, RNF128, ZNF431, RANBP3, HECW1, MAP3K5, PMPCB, TRIM24, DACT1, TUBB2B, CXCL10, ETV1, PRKG1, LLGL1, EPHB1, UCHL5, DHX33, PITX1, MCM6, PAX6, SIK1, MYEF2, PLSCR4, TBCK, RAB27B, RAB2A, PTPN13, CRY1, NME1, MEF2A, CD46, ZNF281, PROX1, VCL, ZFP37, APC, YME1L1, SNAI1, RFX7, SGIP1, RNF144A, MYOZ2, SEPHS1, TNK1, ZBED4, MAP3K7, CSTF2T, MYH10, ZNF675, CASP10, CLPX, MBL2

Column: 9426204.f12.xlsx-C_Molecular_Function-Unnamed_25
Caption: Supplementary Table 3: sequences of primers used for RT-qPCR  Click here for additional data file
Genes (64): PRKG1, PHACTR4, ZFP42, RAB4A, P2RX7, USP6, MCM6, SOX11, ERLIN2, EPHB3, ACTN1, KIF26B, RHOH, CRY1, ORC2, TBC1D1, SNRPD3, UBE2V2, RALGAPB, TPP2, STAMBP, ARHGEF6, RGCC, MYOG, DNM3, HOXA5, ZNF140, PI4K2A, IFNW1, YWHAZ, THAP1, ZBTB33, SEPHS2, MAP3K5, RUNX1, TEAD2, DAZ3, MYH10, VCL, APPL1, ETV1, MT-ATP8, TPD52, OTUD3, ENPP1, NME1, ZNF207, SOS1, CAPN7, TFAP2A, SSH2, RAPGEF2, TRIM17, RUNX1T1, S1PR1, ROS1, RCC2, UBE2R2, EEF1A1, USP13, TARDBP, PHLDB2, SRPK1, IRF8

Column: 9426204.f12.xlsx-C_Molecular_Function-Unnamed_26
Caption: Supplementary Table 3: sequences of primers used for RT-qPCR  Click here for additional data file
Genes (61): HIF1AN, KISS1R, EEF1A1, RAB10, ZNF217, LLGL1, EXOC8, DZIP3, IRAK3, KLF11, PI4K2A, MRPL13, TP63, PROX1, RRAGD, TFAM, DDI2, EBF4, MEF2A, NAIP, SFPQ, KATNAL1, ZNF281, TAOK3, CACNB2, USP13, ADAM17, RGS18, PSMD1, DCX, CBX4, KANSL1L, PDZRN3, EPHB3, CD226, CXCR4, PHACTR4, HECW1, PTPN14, BMP5, CILK1, DDX17, EIF3F, PMPCB, DACT1, EPHB4, POU3F3, THAP1, DSG1, PRKACB, CIMAP3, RAB39A, ATF3, RNF128, VCL, WEE1, TBC1D5, PDK1, MAP3K5, ARID5B, ELF1

Column: 9426204.f12.xlsx-C_Molecular_Function-Unnamed_27
Caption: Supplementary Table 3: sequences of primers used for RT-qPCR  Click here for additional data file
Genes (61): ZFP36L2, CDH18, EBF4, ENPP1, ARHGEF6, MAP3K7, PRPS2, PGR, UBE2V2, SNRK, ACTR3, KLHL11, ASPN, RAB10, PAPPA2, ZFP37, OTUD1, ARID5B, SOX11, CCR7, BCL11B, HPRT1, SSH1, SFRP2, ANAPC1, CREB1, SRRM4, RGS17, AIMP1, MAP3K5, TSN, TFAP2A, TLR6, RUNX1, CLPX, BIRC5, CXCR4, DNAJC3, RHOH, RAB30, NOX5, PMPCB, FER, ELF1, SFMBT1, ACVR1, ZNF431, NSF, CCSAP, ZNF536, RIT1, APC, CIMAP3, RAB3GAP2, HECW1, NAIP, MEF2A, KLF11, GRHL1, FKBP9, PSMC4

Column: 9426204.f12.xlsx-C_Molecular_Function-Unnamed_28
Caption: Supplementary Table 3: sequences of primers used for RT-qPCR  Click here for additional data file
Genes (57): HSPA4L, OTUD3, WDR77, TUBB2B, SLC25A12, RBFOX1, EOMES, ULK1, HIF1AN, CDH19, RGS13, DDX19B, TASP1, KAT2B, PRKAR1A, PDK1, FAP, ESR1, GCLC, PRKG1, MYBPC1, UHMK1, HCFC2, MXD1, ZNF281, NFYA, UBE2V2, TUBGCP4, CREB1, PEAK1, SCN2A, RNF38, S1PR2, SLC30A8, PPP1R12A, RGS18, BMP4, KLHL11, CDKL2, RAB27A, NR5A2, THAP1, RHOH, RFX7, PLSCR1, HMGA2, NME1, RIT1, KATNAL2, CRYZ, PPM1A, HIF1A, ATF3, ARID5B, ANAPC1, PRPS2, LRPPRC

Column: 9426204.f12.xlsx-C_Molecular_Function-Unnamed_29
Caption: Supplementary Table 3: sequences of primers used for RT-qPCR  Click here for additional data file
Genes (57): ZNF281, KATNAL1, RAB1A, SIKE1, RAP2B, CMKLR1, HSPA4L, RCOR1, MCU, UBR3, ARID5B, CNKSR3, CDC5L, DNM3, ELF1, PAWR, NAIP, MME, ASTN2, CSNK1G3, THAP1, CXCL10, MTHFD2, CEP43, IRF4, KIF26B, TFDP1, MBNL2, TUBB2B, PRND, FOXO1, EPHB3, MAP3K5, ATP10D, FGF13, HIF1A, MYO10, PLSCR1, PURB, RGS17, ZNF284, OPTN, TBC1D9, MED4, ABCG2, NME1, DUSP3, PDZRN3, RAP1GDS1, PHOX2B, YAP1, RFX7, NR1D2, PSMD1, MINPP1, ZNF277, RAB39B

Column: 9426204.f12.xlsx-C_Molecular_Function-Unnamed_30
Caption: Supplementary Table 3: sequences of primers used for RT-qPCR  Click here for additional data file
Genes (58): CREB1, PROX1, DNA2, TRAF6, COL4A3, ZFP42, PPP1R3C, ZNF281, ANAPC1, ACVR1, EPHA6, CEMIP2, GHSR, ATP10D, TBC1D2B, PAFAH1B1, TTLL7, ZFP37, RGS13, FOXO1, SMCR8, AKNA, XIAP, NEBL, GTF2A1, NR5A2, MBL2, ASB15, PSEN1, HCN1, VPS4A, CDYL, SOX11, ELF1, RAP2B, UBA2, ARID5B, MCTP2, RAB37, PDK1, DHX33, GPRASP3, ESCO1, TFDP2, RASAL2, IRF4, TYW5, ROR1, EEF1A1, VEZF1, RAB27B, IFNG, NR4A2, KLHL18, LLGL1, PRKCI, RRAGD, ZFX

Column: 9426204.f12.xlsx-C_Molecular_Function-Unnamed_31
Caption: Supplementary Table 3: sequences of primers used for RT-qPCR  Click here for additional data file
Genes (56): NR4A1, HMGA2, ATF3, KMT2A, GTF2A2, STXBP5L, CAMK1D, MED6, SIK1, CDH18, VPS4A, CBL, FGF13, MUSK, PPP2R2B, THAP1, ZFP42, TUBB2B, KLHL15, IFNE, TFEC, LIG4, PROX1, AGBL5, IRF4, PRDM10, TPM3, LANCL2, PRP4K, ACVR1, RAP1GDS1, CREB1, ANGPTL3, ATP5F1A, GPN2, TFDP1, SLC30A8, RNF38, SLC30A5, PFN2, NEDD4L, TAX1BP1, RRAGD, KATNAL2, ASB15, TEK, ASAP2, FZD3, PDE10A, USP8, SCAF11, EGFR, MT1A, TRA2B, NR1D2, CDKL2

Column: 9426204.f12.xlsx-C_Molecular_Function-Unnamed_32
Caption: Supplementary Table 3: sequences of primers used for RT-qPCR  Click here for additional data file
Genes (50): BAG4, ROR2, MTF2, ARHGAP12, TBX18, CDC5L, TPR, RAP2B, RRAGD, PHOX2B, TFAM, ARID5B, CDH19, USP49, CSNK1G3, STIM2, ZBTB4, CDKL2, KSR2, HPRT1, ZBTB1, TFDP2, HUNK, RAB33B, RHOBTB3, KLF8, ZNF431, GPR15, ACTN1, CIMAP3, TBCK, PIAS2, RUNX1, RASAL2, BHMT2, CTDSP2, RBL1, AGBL4, TYRP1, DCX, EGFR, TFEC, KLF7, UBR3, MME, ATP5F1A, NMUR2, LANCL2, CD226, UBR1

Column: 9426204.f12.xlsx-C_Molecular_Function-Unnamed_33
Caption: Supplementary Table 3: sequences of primers used for RT-qPCR  Click here for additional data file
Genes (52): BAG4, SORD, CRP, RRAGD, G3BP2, PROX1, TBC1D1, CSNK1G3, PPP1R3D, LANCL2, WDR77, PI4K2A, ESCO1, ZBTB33, SIK1, RHOH, ASAP2, PLSCR1, IRF8, FZD5, SUPT4H1, IRAK4, PRKCI, APC, RAB38, PTPN2, CBL, MET, DNM3, CCNB2, ERBB3, ARHGAP20, NMUR2, KMT2A, RDX, RHOBTB3, RBL1, ZFP42, TOX3, IRF4, USP6, PHF21A, FNDC3B, MTHFD2, NEDD4L, TFAM, ATP1A2, XIAP, PIAS1, PDGFB, RUNX1, IRAK3

Column: 9426204.f12.xlsx-C_Molecular_Function-Unnamed_34
Caption: Supplementary Table 3: sequences of primers used for RT-qPCR  Click here for additional data file
Genes (51): MME, NR4A2, NMUR2, THAP9, GRHL1, IGF2BP1, NHLH1, PAX6, TFEC, EEF1A1, ATP1A2, SFPQ, ZBTB4, CDH11, SATB1, PGM2L1, PGR, SLC24A2, RAB5A, FRK, ELF1, PIAS1, IRF8, EPHA6, TET2, IQGAP2, ZFP42, WBP11, GLP2R, UBD, NEDD4L, PRP4K, SIKE1, TYW5, DNA2, EID1, ERBB3, ZBTB1, LANCL2, FBN1, TDG, FBXO45, PRKCI, CHN1, LIMA1, DSTN, KIF26B, PTPN5, SMCR8, RAB38, WDR75

Column: 9426204.f12.xlsx-C_Molecular_Function-Unnamed_35
Caption: Supplementary Table 3: sequences of primers used for RT-qPCR  Click here for additional data file
Genes (49): TRERF1, TYSND1, RC3H1, NR4A1, UBR1, TBC1D5, BNIP2, POU3F3, PGK1, PEAK1, ATF3, ZKSCAN3, SNAI1, ARHGEF5, TFAM, PFN2, IGF2BP2, RAB10, PRP4K, SIRT5, PDE5A, UBD, PGR, PTPN2, ARHGAP12, SIK1, CREB1, TFEC, HLTF, HECTD2, ZNF559, PLSCR4, AVPR1A, CD226, PDGFB, DCX, FGF10, NR2C2, HEYL, NRXN1, TDG, MUSK, MICAL2, IRAK4, SNX2, KAT2B, SLC30A5, RAB5A, F2R

Column: 9426204.f12.xlsx-C_Molecular_Function-Unnamed_36
Caption: Supplementary Table 3: sequences of primers used for RT-qPCR  Click here for additional data file
Genes (47): IRF8, UHMK1, DNTTIP2, SF3B1, PGR, HECTD4, RIT1, CABP4, ARHGEF5, ZBTB4, CMKLR2, TBL1XR1, TFDP1, ARHGAP20, KSR2, SMARCA2, CALD1, PRP4K, BIRC5, STK38L, HNRNPK, ALX1, RC3H2, BHMT2, S100A16, RAB38, F2, CBL, SGK3, RAB3GAP2, YWHAZ, TFAM, THAP1, FBXO40, RAPGEF2, STXBP5, SPOP, NR2C2, HLTF, PGK1, LLGL1, CREB1, NR5A2, ATF3, PAWR, HDAC2, RAB1A

Column: 9426204.f12.xlsx-C_Molecular_Function-Unnamed_37
Caption: Supplementary Table 3: sequences of primers used for RT-qPCR  Click here for additional data file
Genes (46): CHN1, ASPRV1, ITLN1, RAB30, RNF213, MED21, ALPK3, ATL3, UHMK1, SHC4, MYH10, RAB5A, STK38L, TUBGCP4, HLTF, COBL, N4BP2, BIRC5, IRAK4, PHF21A, HDAC2, SLC11A2, MCM6, GPR75, COBLL1, TGFBR2, IRF8, KLF5, FLRT3, COPS2, DSG1, SRGAP3, RUNX1, THAP1, SOX11, ZNF217, MFN2, ZNF558, SPOP, ZNF148, ZNF91, AKNA, CLCN3, TIRAP, HOXB2, RBL1

Column: 9426204.f12.xlsx-C_Molecular_Function-Unnamed_38
Caption: Supplementary Table 3: sequences of primers used for RT-qPCR  Click here for additional data file
Genes (47): PURB, RREB1, AVPR1A, TFEC, IRF6, ANKAR, HLTF, TBL1XR1, MFN2, ULK1, ULK2, ZNF536, KAT6A, FGF13, HECTD2, TPR, HOXB2, HSPA4L, PGM2L1, PARVA, EEF1A1, TNFRSF14, HIF1A, MT1A, SHC3, C2CD4A, ARHGEF5, TFDP1, BMP2K, KRIT1, SRGAP2, SFPQ, DICER1, N4BP2, PGR, SENP1, RNF217, NFIA, PIK3C3, AKNA, GNL3L, ZC3H15, MYH10, SIK1, NR2C2, ISL2, SORD

Column: 9426204.f12.xlsx-C_Molecular_Function-Unnamed_39
Caption: Supplementary Table 3: sequences of primers used for RT-qPCR  Click here for additional data file
Genes (46): DCTN2, MED20, OPTN, MARK1, RAB37, ZBED4, LONRF3, ADAM17, DNAL1, ULK1, TBC1D8B, TNIK, VPS4A, SSTR2, TET2, KAT6A, TNFRSF14, SSH2, FKBP9, EGFR, PI4K2A, MYH10, BNIP2, PURA, THBS4, ZNF831, NR5A2, CRY1, HECTD4, TFDP2, NFIB, RNF217, NR2C2, RLIM, MSH3, DNAJC3, PEAK1, RBBP4, RIPK1, HLA-A, IRF6, ULK2, CTNNA3, RNF20, ATF3, PDGFC

Column: 9426204.f12.xlsx-C_Molecular_Function-Unnamed_40
Caption: Supplementary Table 3: sequences of primers used for RT-qPCR  Click here for additional data file
Genes (44): SHROOM4, IRF4, RBBP4, TFEC, ZKSCAN3, CAMKK2, HSPA5, SIK1, SP1, SMAD2, KAT6A, GNAQ, ATP5F1A, TBL1XR1, FAP, LLGL1, SRSF2, ULK1, HPRT1, LONRF3, NFIL3, RIPK1, RC3H2, ZNF831, AKNA, MYEF2, PAFAH1B1, KAT2B, ZNF117, NDP, RABGAP1L, DGKI, MAPKAP1, MXD1, OPN5, FLNB, TET1, RFFL, TFAM, NAIP, HLTF, MARK1, SCUBE1, STXBP5

Column: 9426204.f12.xlsx-C_Molecular_Function-Unnamed_41
Caption: Supplementary Table 3: sequences of primers used for RT-qPCR  Click here for additional data file
Genes (43): RANBP3, SIRT5, ZNF556, SIK1, SP1, GNAI3, MTSS1, NHLH1, RFFL, RHOBTB3, ZFP42, PRPS2, UHMK1, HSPA5, SLU7, TFAP2A, ALPK3, ZNF148, HSP90B1, SP3, TSHZ3, PPARGC1A, ZNF831, PRKAA1, SIKE1, SLC25A12, SRGAP3, TSHR, INSR, RAB11FIP2, ZKSCAN3, HOXD9, RRAGD, ROR1, PDLIM5, SNX2, LONRF2, CNTN1, CPSF6, RNF217, SGK3, HOXD13, MXD1

Column: 9426204.f12.xlsx-C_Molecular_Function-Unnamed_42
Caption: Supplementary Table 3: sequences of primers used for RT-qPCR  Click here for additional data file
Genes (42): SGK3, PLG, THAP9, THAP1, INSR, ZNF217, SRGAP2, PPARGC1A, SSH1, TUBAL3, RCOR1, ZNF675, PRKAR1A, LONRF3, SFRP2, PRKAA2, PPP3R1, SMARCE1, ASTN2, TNK1, ARL1, ALPK3, TSHZ1, RNF20, ARHGAP29, ZNF599, POU2F1, WASF2, SAMD4A, ERBB3, BRAP, GNAS, PLAGL1, TPP2, ZC3H11A, NCOA7, TFEC, ATF3, ZNF148, NR2C2, BARD1, REL

Column: 9426204.f12.xlsx-C_Molecular_Function-Unnamed_43
Caption: Supplementary Table 3: sequences of primers used for RT-qPCR  Click here for additional data file
Genes (42): ZNF674, SARNP, BRAP, ALPK3, FOXO3, ZNF704, PUM2, RCOR1, TFAM, YAP1, RNF20, TBC1D8B, RAB38, ZNF559, NT5C2, SNX6, TRAF6, ZNF536, RHOBTB3, TNK1, SMARCE1, ARGLU1, SCUBE1, TNIK, NMUR2, MMP19, PIK3C3, SMAD2, CACNB2, RFFL, ARHGAP26, HSPA4L, MCTP2, BIRC2, NFATC2, TSHZ2, HOXD9, UBE2H, CDC42BPB, VGLL2, HIF1A, ZNF91

Column: 9426204.f12.xlsx-C_Molecular_Function-Unnamed_44
Caption: Supplementary Table 3: sequences of primers used for RT-qPCR  Click here for additional data file
Genes (40): RNF24, ZC3H15, TBX20, DCX, TRMT9B, NR2C2, RABGAP1L, MYO9A, CDH18, PRKD1, BARD1, TNIK, NHLH1, TFAM, SMAD2, XPR1, CDC42BPB, KPNB1, DAZL, ZNF831, LONRF2, ANLN, UBE2H, PGR, MT1A, ATP10D, RAB5A, TTBK2, KMT2A, HSPA2, UBL4A, ATF3, TLL2, NR1D2, ATP1A2, S100A16, BIRC2, ZBTB4, ZNF596, TFAP2A

Column: 9426204.f12.xlsx-C_Molecular_Function-Unnamed_45
Caption: Supplementary Table 3: sequences of primers used for RT-qPCR  Click here for additional data file
Genes (38): PAPPA2, ARPC2, SPTBN2, DCT, ZNF558, PLAGL1, SIK1, UBE2A, ARNT2, MYEF2, VPS4A, TWIST1, CDC42BPA, RANBP3, SYVN1, ROR2, BMAL2, RIPK1, KCTD11, SSBP2, TFAP2A, HIF1A, PI4K2A, NRIP1, NUDT21, ESR1, MOAP1, ARHGAP23, YAP1, UBL4A, PRKD1, HDAC2, GNAI1, HSPA2, BRAP, ZNF532, BNIP2, TFAM

Column: 9426204.f12.xlsx-C_Molecular_Function-Unnamed_46
Caption: Supplementary Table 3: sequences of primers used for RT-qPCR  Click here for additional data file
Genes (36): DGKI, KAT6A, NFATC2, CDK17, NFIL3, HSPA5, PCDHA4, ARHGAP29, ALX1, KLHL24, GTF2A1, ATP5F1A, STXBP5L, GSPT1, SERBP1, SRPK1, SGK2, UBE2H, USP25, CSNK1G1, KMT2A, PRDX3, MYEF2, PGR, CDC42BPA, FOXO3, MSRB2, UBE2A, PAPPA2, KCTD12, ROR1, CDH19, PHOX2B, TGFB2, MOAP1, ATF3

Column: 9426204.f12.xlsx-C_Molecular_Function-Unnamed_47
Caption: Supplementary Table 3: sequences of primers used for RT-qPCR  Click here for additional data file
Genes (36): RCOR1, CRP, NR4A2, ACO1, NFATC2, ANG, SMCR8, CADM1, ARHGAP26, USP16, RPL28, SLIT3, ZKSCAN3, GRHL1, PRKAA1, SV2A, MAP3K2, RREB1, KCNB1, UBE2H, TET3, P2RX7, CSNK1G1, USP25, BMAL2, SATB1, HOXB2, IDH1, TBCK, NUGGC, SRPK1, TTBK2, RNF24, UBE2G2, GNAI3, GTF2A2

Column: 9426204.f12.xlsx-C_Molecular_Function-Unnamed_48
Caption: Supplementary Table 3: sequences of primers used for RT-qPCR  Click here for additional data file
Genes (36): PURB, NR4A1, MYO9A, FDX1, GRHL1, UBE2H, DUOX2, CD226, ZNF300, FZD5, RAB40A, ZNF195, CAV2, ARL1, MAP3K1, VCL, PRKAA1, P2RX7, ESR1, UBQLN1, GRK4, SYVN1, CSTF2, TARDBP, CILK1, NR2C2, RDX, BNIP3, ARHGAP32, FBXO32, H2BC9, MYCBP, SLC24A2, ZBED4, ZNF148, PRKAA2

Column: 9426204.f12.xlsx-C_Molecular_Function-Unnamed_49
Caption: Supplementary Table 3: sequences of primers used for RT-qPCR  Click here for additional data file
Genes (35): PURA, SUPT4H1, TBCK, HSPA5, RHOBTB3, TTBK2, CUL4A, IVNS1ABP, ROR2, CILK1, TBX18, RPE, RAB11FIP2, ANG, ESR1, KMT2A, FZD5, PRKAA2, PHOX2B, PFN2, GRSF1, STK38L, CADM2, EIF2AK2, DLC1, PARVA, DNA2, UBE2A, ARHGAP23, PCDHA7, SMAD2, USP16, RHOT1, HNRNPK, FOXO3

Column: 9426204.f12.xlsx-C_Molecular_Function-Unnamed_50
Caption: Supplementary Table 3: sequences of primers used for RT-qPCR  Click here for additional data file
Genes (32): DHX36, RTF1, ERLIN2, ROCK2, SP1, ATP1A2, PGK1, PHOX2B, SNRK, RFFL, ZNF831, GNAQ, GID4, NRXN1, STXBP5L, MET, ZBTB4, RNF213, SYT2, CPEB3, MYNN, CDC42BPB, TFAP2A, NR4A2, HSPA5, PAICS, TBCK, RIPK1, UBE2G2, NR2C2, ZNF117, IDH1

Column: 9426204.f12.xlsx-C_Molecular_Function-Unnamed_51
Caption: Supplementary Table 3: sequences of primers used for RT-qPCR  Click here for additional data file
Genes (36): CPEB2, ZNF556, EPHX2, UBE2N, LLGL1, ATOH8, MPPE1, CUL4A, NR4A1, NFYA, NF1, HIF1A, NR4A2, PPM1D, SP3, STAM, MYEF2, TBCK, CDK6, BCL11B, RCHY1, TJP1, HIPK3, MARK1, RLIM, CABP4, MRPL13, SNRK, KIF3A, MAPK1, GNAI1, SACK1B, UBE2A, HSPA5, KLF8, MTDH

Column: 9426204.f12.xlsx-C_Molecular_Function-Unnamed_52
Caption: Supplementary Table 3: sequences of primers used for RT-qPCR  Click here for additional data file
Genes (35): RAB10, SLU7, HIVEP1, RIPK1, ERLIN2, CDC5L, RDX, RAB23, UBE2G2, SYT16, FOXO1, ZNF8, CPEB4, UBE2N, KLF8, BCL11B, TAOK1, SMAP2, HMGA2, ZNF675, GCLC, GID4, REL, MDM4, ARHGAP32, DCLK1, MAP2K6, RHOT1, SHC4, ATP10D, NR4A1, SAMSN1, EXT2, ANKAR, TTBK2

Column: 9426204.f12.xlsx-C_Molecular_Function-Unnamed_53
Caption: Supplementary Table 3: sequences of primers used for RT-qPCR  Click here for additional data file
Genes (33): KLF7, ZNF675, FBXL4, HIVEP3, ZNF674, GSPT1, WNK3, HMGA2, CDK6, FIGNL1, TRHDE, ANLN, PA2G4, UBE2A, DLC1, RLIM, NR4A1, TDG, HNRNPA0, NR1D2, CDK17, CDC5L, SRPK1, TMEM192, ITLN1, TBX20, HEYL, CAMKK2, PURB, SYT9, SHC3, ZNF536, TRIM37

Column: 9426204.f12.xlsx-C_Molecular_Function-Unnamed_54
Caption: Supplementary Table 3: sequences of primers used for RT-qPCR  Click here for additional data file
Genes (34): CCNB2, EHD4, DCTN2, C2CD4A, MXD1, HIVEP2, YES1, PURA, UBA2, ESR1, UBE2G2, TRIP12, GRHL1, GNAQ, BCL2, PGK1, TBCK, HNRNPK, UBE2K, KHDRBS1, UBE2N, NR1D2, BARD1, KLF7, PDE10A, MAP3K2, MTDH, NRIP1, NR4A2, RNF2, MFN2, AICDA, BIRC2, MEX3B

Column: 9426204.f12.xlsx-C_Molecular_Function-Unnamed_55
Caption: Supplementary Table 3: sequences of primers used for RT-qPCR  Click here for additional data file
Genes (32): ACVR1C, TAOK1, KLF5, TRIM37, RAB6A, MAP3K2, MDM4, RAB3GAP2, ESR1, DZIP3, ERCC6, INSR, KPNB1, GNAI1, BRD7, MAP3K1, NF1, STK38L, FOXG1, GRHL1, HNRNPK, LRPPRC, MAPKAP1, HMBOX1, HOXD9, AIMP1, STK24, ADH6, PCBP3, NDUFAB1, PHOX2B, PA2G4

Column: 9426204.f12.xlsx-C_Molecular_Function-Unnamed_56
Caption: Supplementary Table 3: sequences of primers used for RT-qPCR  Click here for additional data file
Genes (34): SMAP2, WNK3, SP1, KLF5, PAPPA2, MYH10, RAB6A, NEK9, GRIN2A, PHKG2, THBS4, KANSL1L, ABTB2, EIF2S3, RHOBTB3, HIVEP1, RNF11, UBA2, PPARGC1A, BMPR1A, EIF2AK2, RTF1, ESR1, TAOK1, NEK7, TBX18, THRB, TRIM32, DHX33, CALU, NFIA, GRHL2, TRIP12, AICDA

Column: 9426204.f12.xlsx-C_Molecular_Function-Unnamed_57
Caption: Supplementary Table 3: sequences of primers used for RT-qPCR  Click here for additional data file
Genes (31): TNFAIP3, STK38L, N4BP2, BCL2, RREB1, CUL4A, TNK1, CDC42BPB, CPEB2, FOXO3, CALM3, PHOX2B, ONECUT2, SAP30L, UBA2, LTF, NR4A2, UBE2K, TMCC1, NFIB, TFCP2, STK24, RNF20, MAP3K1, RAB4A, CAMKK2, WNK3, MDM4, S100A16, ZKSCAN3, LRPPRC

Column: 9426204.f12.xlsx-C_Molecular_Function-Unnamed_58
Caption: Supplementary Table 3: sequences of primers used for RT-qPCR  Click here for additional data file
Genes (29): MAPK1, ERCC6, PPM1D, HSP90B1, EIF2AK2, HLTF, MYH10, SP1, BHLHE41, NR4A2, BRCA1, TRIM32, CALM1, DZIP3, IVNS1ABP, CEP43, SERBP1, NEK10, NFIA, FZD5, HIVEP3, HIPK3, ABTB2, HSPA5, SMARCE1, ABI2, ZBTB4, NR4A1, ZNF146

Column: 9426204.f12.xlsx-C_Molecular_Function-Unnamed_59
Caption: Supplementary Table 3: sequences of primers used for RT-qPCR  Click here for additional data file
Genes (29): NR4A1, SIX1, KLF8, ZBTB4, HIVEP2, TMCC1, HIF1A, CAV2, CHMP2B, CUL4A, PER3, NQO2, RIPK1, TEK, TFAP2A, TRIM5, HCN1, ERLIN2, DCLK1, PPP3R1, MYO10, USP16, ZNF217, NFIB, MARK1, FBN1, DHX36, SMAD2, APC

Column: 9426204.f12.xlsx-C_Molecular_Function-Unnamed_60
Caption: Supplementary Table 3: sequences of primers used for RT-qPCR  Click here for additional data file
Genes (26): RCC2, RAB39A, ZNF148, GLI3, FOXO1, BMPR1A, SEC24A, NR4A1, ABI2, SURF6, ACVR1C, CLK4, RAB4A, CD200, ZNF536, KLF7, TFAP2A, TRIM2, PRRX1, TFCP2, SP1, ZNF195, HIF1A, SRPK1, CAMK2G, BCL2

Column: 9426204.f12.xlsx-C_Molecular_Function-Unnamed_61
Caption: Supplementary Table 3: sequences of primers used for RT-qPCR  Click here for additional data file
Genes (24): ESR1, BCL11B, TBCK, KLF7, PPARGC1A, MARK1, RAB27A, RNF152, DCLK1, SP1, HNRNPK, HOXC10, BMPR1A, SCUBE1, LNPEP, APC, KMT2A, HMBOX1, FUS, SP3, UBE2N, HSPA5, MXD1, EGFR

Column: 9426204.f12.xlsx-C_Molecular_Function-Unnamed_62
Caption: Supplementary Table 3: sequences of primers used for RT-qPCR  Click here for additional data file
Genes (25): PRDX3, ALOX15, MAP2K6, BARD1, MOB1B, NKRF, INSR, ZYG11B, NR1D2, HLTF, RREB1, S100A16, TRIM37, SRPK1, KLF5, GRIN2B, ZNF217, SSBP2, BCL2, WEE1, HNRNPK, RAB39B, SP3, TOP2A, NFYA

Column: 9426204.f12.xlsx-C_Molecular_Function-Unnamed_63
Caption: Supplementary Table 3: sequences of primers used for RT-qPCR  Click here for additional data file
Genes (24): CILK1, ZNF536, TDG, KLF7, HMGA2, DHX36, NFIA, ZNF300, UBE2N, DLG2, SHPRH, TNK1, MYNN, STK24, CDK17, TRPS1, TENM1, ASB4, RAB27B, KLF5, REL, ZRANB2, TRERF1, ERBB3

Column: 9426204.f12.xlsx-C_Molecular_Function-Unnamed_64
Caption: Supplementary Table 3: sequences of primers used for RT-qPCR  Click here for additional data file
Genes (24): TAOK1, PRPF38A, TRIM37, FIGNL1, UBE2K, QPCT, NFIB, MAP3K2, HSPA2, MLX, HOXD9, TBCK, SMARCA2, CDC5L, MXD1, RGCC, RAB39A, NFIA, RCHY1, HIVEP1, TSNAX, ABCD2, AKTIP, SV2A

Column: 9426204.f12.xlsx-C_Molecular_Function-Unnamed_65
Caption: Supplementary Table 3: sequences of primers used for RT-qPCR  Click here for additional data file
Genes (23): TFAP2A, ABI2, FER, NR1D2, GABPA, RAB27A, BHLHE41, TPR, ASB4, RCC2, MAP3K1, ZKSCAN3, SSBP2, GPN2, ZNF8, STK38L, MSRB2, MSL2, WNK3, NFIB, KLF7, SLC2A4RG, SP1

Column: 9426204.f12.xlsx-C_Molecular_Function-Unnamed_66
Caption: Supplementary Table 3: sequences of primers used for RT-qPCR  Click here for additional data file
Genes (21): BNIP2, IDE, UBE2K, APC, RAB27B, NEK10, MYOG, SP1, GRHL1, FOXB1, SURF6, MICAL2, RDX, TRHDE, MDM4, MAFF, LIMK2, MT-ATP8, TADA2A, STK24, UBE2QL1

Column: 9426204.f12.xlsx-C_Molecular_Function-Unnamed_67
Caption: Supplementary Table 3: sequences of primers used for RT-qPCR  Click here for additional data file
Genes (18): CDC42BPB, POU2F1, PKD2, ALX4, WNK3, ESR1, TEK, RNF2, PAX6, KLF10, RAB10, KNOP1, TRIP11, NEK7, REL, SNAI1, PCDHA4, RAB11FIP2

Column: 9426204.f12.xlsx-C_Molecular_Function-Unnamed_68
Caption: Supplementary Table 3: sequences of primers used for RT-qPCR  Click here for additional data file
Genes (18): LHX4, ADH6, EIF2AK2, CEP43, SLIT3, RIT1, TRERF1, NADK2, HMGA2, AAK1, HIVEP3, TAF4B, PAX6, PDLIM5, PEX2, BCL11B, HSPA2, ZNF217

Column: 9426204.f12.xlsx-C_Molecular_Function-Unnamed_69
Caption: Supplementary Table 3: sequences of primers used for RT-qPCR  Click here for additional data file
Genes (18): DUOX2, CEP43, SMARCA2, GRIN2A, ZNF140, LPIN1, HIVEP2, PA2G4, GNL3L, RNF144A, VEZF1, ZNF536, RFFL, SSBP2, ATIC, EIF2AK2, CDC42BPA, FAS

Column: 9426204.f12.xlsx-C_Molecular_Function-Unnamed_70
Caption: Supplementary Table 3: sequences of primers used for RT-qPCR  Click here for additional data file
Genes (17): TBX18, CALM3, CDC42BPB, PSMC4, UBE2R2, GLIPR2, CDK15, ZNF148, SACK1B, ETV1, SAP30L, MXD1, TRIM32, ZNF180, MAGOHB, AASDHPPT, SRPK1

Column: 9426204.f12.xlsx-C_Molecular_Function-Unnamed_71
Caption: Supplementary Table 3: sequences of primers used for RT-qPCR  Click here for additional data file
Genes (16): CDC5L, PPARGC1A, CDC42BPA, FGF10, CALM1, PER3, SSBP2, KIF26B, SFPQ, AGMO, P2RX7, PCDHA7, MAP2K6, GAN, TRIM5, LARP4

Column: 9426204.f12.xlsx-C_Molecular_Function-Unnamed_72
Caption: Supplementary Table 3: sequences of primers used for RT-qPCR  Click here for additional data file
Genes (16): GNAQ, RPL3L, TRAF6, HNRNPA0, SP1, CILK1, PTPN2, MARK1, POU2F2, RCOR1, RREB1, ZNF146, ELF1, BMPR1A, MLX, MAPK14

Column: 9426204.f12.xlsx-C_Molecular_Function-Unnamed_73
Caption: Supplementary Table 3: sequences of primers used for RT-qPCR  Click here for additional data file
Genes (14): HIF1AN, NQO2, RAB10, AGO1, CREB1, DDR1, MAP3K2, GNAS, PUM2, GRHL1, ZNF300, BIRC5, CLK4, SYT2

Column: 9426204.f12.xlsx-C_Molecular_Function-Unnamed_74
Caption: Supplementary Table 3: sequences of primers used for RT-qPCR  Click here for additional data file
Genes (14): ZNF217, RAB5A, NEK9, TBCK, HIPK3, PRMT2, SRPK1, HSPA5, SMAD2, DYRK3, PDZRN3, ZNF35, NR5A2, SEC24A

Column: 9426204.f12.xlsx-C_Molecular_Function-Unnamed_75
Caption: Supplementary Table 3: sequences of primers used for RT-qPCR  Click here for additional data file
Genes (13): STARD3NL, TFDP1, SMG1, AIMP1, GRHL2, IDH1, GALNT1, RIT1, BIRC2, ZNF536, ACVR2A, TFAP2A, MAP3K1

Column: 9426204.f12.xlsx-C_Molecular_Function-Unnamed_76
Caption: Supplementary Table 3: sequences of primers used for RT-qPCR  Click here for additional data file
Genes (13): POU2F1, DCLK1, DAZL, EPHX2, LNPEP, DARS2, FZD5, PIK3CG, SNRK, TFDP2, BIRC3, ZNF532, NR4A2

Column: 9426204.f12.xlsx-C_Molecular_Function-Unnamed_77
Caption: Supplementary Table 3: sequences of primers used for RT-qPCR  Click here for additional data file
Genes (13): IRF4, ALDH6A1, RNF38, SYT16, SOD2, CACYBP, CDK6, BCL11B, CAV2, NR4A1, DSTYK, RCOR1, SRPK1

Column: 9426204.f12.xlsx-C_Molecular_Function-Unnamed_78
Caption: Supplementary Table 3: sequences of primers used for RT-qPCR  Click here for additional data file
Genes (12): TFCP2, IRAK3, MAPK13, CDC42BPB, GRIN2B, ZMYM2, XIAP, RYK, TAOK1, TFEC, MEX3B, ZNF140

Column: 9426204.f12.xlsx-C_Molecular_Function-Unnamed_79
Caption: Supplementary Table 3: sequences of primers used for RT-qPCR  Click here for additional data file
Genes (12): IRF8, ZNF70, DENND4A, CDC42BPA, PRKG1, CILK1, WNK3, ATOX1, RCC2, HNRNPK, TIRAP, RCHY1

Column: 9426204.f12.xlsx-C_Molecular_Function-Unnamed_80
Caption: Supplementary Table 3: sequences of primers used for RT-qPCR  Click here for additional data file
Genes (12): ALDH1A3, CBL, CAMK1D, UBA2, SYT9, HDAC2, SNRK, KLF7, SP1, NFATC2, AGO3, INSR

Column: 9426204.f12.xlsx-C_Molecular_Function-Unnamed_81
Caption: Supplementary Table 3: sequences of primers used for RT-qPCR  Click here for additional data file
Genes (12): TOX3, NMUR2, FUBP1, CDK6, SATB1, SOD2, QPCT, HUNK, HMGA2, RNF2, ESR1, MAFF

Column: 9426204.f12.xlsx-C_Molecular_Function-Unnamed_82
Caption: Supplementary Table 3: sequences of primers used for RT-qPCR  Click here for additional data file
Genes (12): SFPQ, IRAK3, PA2G4, NR2C2, BCL2, RGCC, TAOK3, ATOX1, AGO1, ERCC6, ASB15, MSRB2

Column: 9426204.f12.xlsx-C_Molecular_Function-Unnamed_83
Caption: Supplementary Table 3: sequences of primers used for RT-qPCR  Click here for additional data file
Genes (11): SRPK1, MDM4, POU2F2, APC, CPEB3, RAB5A, ZNF217, PURB, KSR2, STK24, ALDH5A1

Column: 9426204.f12.xlsx-C_Molecular_Function-Unnamed_84
Caption: Supplementary Table 3: sequences of primers used for RT-qPCR  Click here for additional data file
Genes (11): TAOK1, CILK1, PURA, CPEB2, ZNF35, PKIA, BMPR1A, IRAK4, HECTD2, ZNF536, DPYD

Column: 9426204.f12.xlsx-C_Molecular_Function-Unnamed_85
Caption: Supplementary Table 3: sequences of primers used for RT-qPCR  Click here for additional data file
Genes (10): LHX4, CAMK4, CEP43, MEX3B, RPS24, HECTD4, PEAK1, TRERF1, RBBP4, CDH11

Column: 9426204.f12.xlsx-C_Molecular_Function-Unnamed_86
Caption: Supplementary Table 3: sequences of primers used for RT-qPCR  Click here for additional data file
Genes (10): DZIP3, ZNF532, WNK3, SNRK, NR4A2, BMP2K, RFFL, CALM3, NFIL3, ANG

Column: 9426204.f12.xlsx-C_Molecular_Function-Unnamed_87
Caption: Supplementary Table 3: sequences of primers used for RT-qPCR  Click here for additional data file
Genes (9): GCLC, AAK1, TEK, CPEB4, PLAGL1, SGK3, CRPPA, NR4A1, RNF20

Column: 9426204.f12.xlsx-C_Molecular_Function-Unnamed_88
Caption: Supplementary Table 3: sequences of primers used for RT-qPCR  Click here for additional data file
Genes (9): CALM1, TOP2A, RCAN1, NDUFAB1, SGK2, TBX20, RNF24, MGLL, CDK15

Column: 9426204.f12.xlsx-C_Molecular_Function-Unnamed_89
Caption: Supplementary Table 3: sequences of primers used for RT-qPCR  Click here for additional data file
Genes (9): SYVN1, SMARCE1, PTPN2, CDH18, MET, HNRNPK, BMPR1A, GFM1, CALU

Column: 9426204.f12.xlsx-C_Molecular_Function-Unnamed_90
Caption: Supplementary Table 3: sequences of primers used for RT-qPCR  Click here for additional data file
Genes (7): UBA2, TFCP2, CDH19, PRKAA1, KLHL4, MYEF2, TUT4

Column: 9426204.f12.xlsx-C_Molecular_Function-Unnamed_91
Caption: Supplementary Table 3: sequences of primers used for RT-qPCR  Click here for additional data file
Genes (7): PRKAA2, NFYA, UBE2G2, PAFAH1B1, CALM3, SMG1, SP1
